Paper: PMC8617176 (part 2 of 2)
Source: Rummagene, which extracts columns of genes from supplementary tables. Genes are given as human symbols even where the study used another organism, and not in the table's order.

Column: 41467_2021_27172_MOESM9_ESM.xlsx-Shared_DEGs_SPG-1373_human-mouse_orthologous_shared_DEGs
Caption: DEGs of each cell type were independently inspected in human and mouse. Overall, the 8,10**6**  Supplementary Data 6
Genes (1373): A2M, AAMDC, ABCA1, ABCC9, ABCE1, ABRACL, ACE, ACOT13, ACOT7, ACR, ACSS2, ACTG2, ACTR2, ACTR5, ADA, ADAD2, ADAM23, ADAM32, ADCY2, ADD2, ADGRG2, ADGRL1, ADISSP, AFAP1L1, AFF3, AFTPH, AGAP3, AGFG2, AGGF1, AGO2, AGPAT3, AIF1L, AIP, AK4, AK5, AKAP12, AKAP3, AKAP7, AKNAD1, AKTIP, ALDH1A2, ALDH7A1, ALKBH5, ALKBH7, ALS2, AMER2, AMIGO2, AMOT, ANGEL1, ANKHD1, ANKRD12, ANKRD31, ANKRD37, ANKRD54, ANKS1B, ANO6, ANXA11, AP1AR, AP1S2, AP3S1, APBA2, APBB1, APLP2, AQP5, ARFGEF1, ARFGEF3, ARHGAP20, ARHGAP23, ARHGAP32, ARHGAP42, ARHGAP5, ARHGAP9, ARHGDIG, ARHGEF28, ARID2, ARID3A, ARID3B, ARID4A, ARID5B, ARL1, ARL16, ARL2, ARL3, ARL6IP1, ARL6IP6, ARMC2, ARNT2, ARPC5, ARRDC3, ARRDC4, ART3, ASB7, ASB9, ASF1B, ASNSD1, ASPHD2, ASXL1, ASXL3, ASZ1, ATF7IP2, ATP1B1, ATP6AP2, ATP6V0B, ATP6V1A, ATP6V1C1, ATP9A, ATPAF2, ATRAID, ATXN1, AUP1, AURKAIP1, AURKB, AVPI1, B2M, BAG3, BAG6, BAIAP2, BAIAP2L2, BANK1, BARX2, BAZ1A, BAZ2B, BBLN, BBS4, BBS7, BCAP29, BCAP31, BCAS3, BCL6, BEND4, BFAR, BICC1, BIN1, BIRC2, BIRC5, BLOC1S2, BLVRA, BMPR1B, BNC1, BNC2, BOK, BOLA3, BOLL, BORCS5, BRD10, BRDT, BRWD3, BSDC1, BSG, BTF3L4, BUD23, C10orf53, C11orf71, C15orf40, C15orf61, C1D, C1QBP, C1orf146, C2CD2, C2CD5, C8orf33, C9orf78, CAB39, CACNA1D, CACNB3, CACNB4, CAD, CALR, CAMK1D, CAMK2B, CAMK2G, CAMK2N1, CAMTA1, CANX, CAPN2, CAPZA1, CARD10, CARTPT, CASP2, CASP8AP2, CBX1, CCDC110, CCDC120, CCDC148, CCDC34, CCDC47, CCDC6, CCDC73, CCDC88B, CCDC90B, CCDC92, CCNA2, CCNB1, CCNB1IP1, CCND1, CCND2, CCNDBP1, CCNE2, CCNI, CCNO, CCNT1, CCNY, CD164, CD276, CD47, CD55, CD81, CDADC1, CDC123, CDC23, CDC40, CDC42BPA, CDC6, CDIN1, CDK1, CDK18, CDK20, CDK5RAP2, CDK6, CDKN1B, CDKN2D, CDR2, CDS1, CDV3, CEBPD, CENPF, CENPH, CENPM, CENPP, CEP162, CEP170, CEP295, CEP85L, CERCAM, CERS6, CERT1, CFAP184, CFAP210, CFAP90, CHD7, CHGB, CHKA, CHN1, CHRDL2, CIB1, CIMAP3, CIRBP, CITED2, CKAP5, CKB, CKS1B, CLASP1, CLIP4, CLMB, CMTM7, CNKSR3, CNN1, CNOT2, CNTNAP2, CNTRL, COA3, COBL, COBLL1, COCH, COG4, COL23A1, COL5A1, COL6A1, COMMD3, COPS8, COTL1, COX17, COX7B, COXFA4L3, CPEB1, CPEB2, CPEB4, CPT2, CRAT, CREBRF, CREM, CRIPT, CRISPLD2, CRTAP, CRTC1, CRYBA4, CSMD1, CSNK1E, CSNK2A1, CSRP2, CTBP2, CTDP1, CTNNA2, CTNNAL1, CTSA, CTSO, CTXN1, CUL4A, CUTA, CUTC, CXXC4, CXXC5, CYC1, CYFIP1, CYP20A1, CYP4X1, DAB2IP, DACT1, DAPK1, DBN1, DBX2, DCAF12, DCK, DCLK2, DCP1B, DDHD1, DDX43, DDX6, DEAF1, DEDD2, DENND1A, DEUP1, DGKD, DGKH, DHFR, DHX35, DHX40, DKC1, DLGAP4, DLK1, DMAP1, DMC1, DMKN, DMRT1, DMRTB1, DNAJB1, DNAJB11, DNAJC15, DNALI1, DNMT1, DOCK4, DONSON, DPEP2, DPEP3, DPM1, DPPA2, DPPA4, DPY19L1, DPYSL2, DRAM1, DRC11, DRC7, DSN1, DSTN, DTD1, DTNA, DUSP22, DUSP3, DUSP4, DUSP5, DUSP6, DUSP7, DUSP8, DYNC2I1, DYNC2I2, DYNLT2B, DYRK1A, DYRK2, DYRK3, DYRK4, EAF2, ECH1, ECHS1, ECI1, EEA1, EFNA5, EGR1, EGR4, EIF2B1, EIF3H, ELAVL2, ELMO1, ELOVL4, ELOVL5, EMB, EMC7, ENHO, ENOPH1, ENPP1, EPAS1, EPB41L3, EPC1, EPG5, EPHA7, EPS8, ERAP1, ERBB3, ERGIC3, ERI1, ERP44, ETV5, EXOSC2, EXOSC5, EXOSC7, EXT2, EYA3, F12, FABP5, FADS1, FAIM2, FAM222A, FAM228B, FAM3C, FAM43A, FAM53B, FAM89A, FAM8A1, FARP1, FASTK, FAT1, FBLN1, FBP2, FBRS, FBXL5, FBXO5, FBXW5, FBXW7, FCHO1, FEN1, FES, FGF13, FGF9, FGFR3, FHIP2A, FHL1, FKBP3, FKBP8, FLYWCH2, FMC1, FMN1, FMR1, FNDC10, FOXC2, FOXD1, FOXF1, FREM2, FRMD6, FRYL, FSD1, FSIP2, FST, FSTL1, FUCA1, FUOM, FZD7, G2E3, GAA, GABBR1, GAL3ST1, GALNT1, GALNT14, GALNT17, GALNT3, GAN, GAREM1, GART, GATAD1, GATM, GCA, GCAT, GCC2, GCNT2, GDE1, GFRA1, GFRA2, GGCT, GGH, GGNBP2, GINS2, GK2, GK5, GKAP1, GLIPR2, GLIS2, GLIS3, GLUL, GNAQ, GNAS, GNPTG, GOLGA2, GOLIM4, GPAA1, GPAT2, GPN3, GPR108, GPR137, GPR161, GPR27, GPX1, GRB14, GRINA, GRIP1, GRWD1, GSAP, GSDMD, GSK3B, GTF2H2, GTF3A, GTF3C6, GTSE1, GUCY1B1, GYG1, HABP4, HACD3, HAUS3, HAUS5, HDAC1, HDAC6, HDAC9, HECA, HECTD1, HECW2, HELZ, HENMT1, HERC4, HES1, HHEX, HID1, HIF1A, HIVEP1, HK1, HLCS, HLF, HMCES, HMGB2, HMOX2, HNF1B, HNRNPD, HNRNPH1, HNRNPH2, HOMER1, HOOK1, HORMAD1, HOXC9, HPRT1, HSBP1, HSD17B14, HSF2, HSF2BP, HSF5, HSPA2, HSPA4, HSPA5, HSPA9, HSPB1, HSPD1, HSPH1, HYDIN, ICA1, ICA1L, ID4, IDH1, IDH2, IDI1, IER2, IFT22, IFT54, IFT81, IFT88, IGF2BP2, IGFBP6, IGLON5, IGSF3, IKZF1, IL17RD, INCA1, INPP4B, INSIG1, INTS6, IPO5, IQCB1, IRAK1BP1, IRF2BPL, IRS2, ISCA2, ISCU, ISL1, ITGA2B, ITGA6, ITGB1, ITGB3BP, ITM2B, ITM2C, ITPKB, ITPR2, JCAD, JHY, JPH1, JUND, KAT2A, KCMF1, KCNAB1, KCNC4, KCNH2, KCNQ2, KCTD1, KCTD2, KDELR1, KDM2B, KDM3A, KDM4B, KDM7A, KIAA0232, KIAA0930, KIAA2012, KIF13A, KIF1A, KIF5B, KIT, KLF12, KLF3, KLF7, KLHDC8B, KMT2C, KNOP1, KPNA3, KPNA4, KRR1, KRT18, KRT8, KSR2, KYNU, L3MBTL3, LAMA1, LAMB1, LAMB2, LANCL1, LANCL2, LAPTM4A, LARP7, LBH, LCA5, LCP1, LDHC, LEPROT, LGALS8, LGALSL, LHFPL6, LIMK2, LITAF, LMAN2L, LMO2, LMX1B, LPCAT2, LRPAP1, LRPPRC, LRRC42, LRRC8B, LTAP1, LTBP4, LTV1, LXN, LYN, LYPD6, LYSMD2, LZTS2, MAD2L1, MAGEB2, MAGI1, MAJIN, MAL2, MAN1A2, MAP1LC3B, MAP2K5, MAP2K7, MAP3K11, MAP3K4, MAP3K6, MAP4K4, MAP6, MAP7D2, MAP7D3, MAPDA, MAPK13, MAPK3, MAPKAPK2, MARK4, MAST2, MAST4, MBD2, MBD5, MBNL1, MCM2, MCM5, MCUR1, MDGA2, MECR, MED13L, MED30, MEF2C, MEI1, MEIOB, MEIOC, MELK, MEN1, METRNL, METTL26, MEX3B, MFSD6, MFSD8, MGAT4A, MGAT5, MIDN, MIER3, MIIP, MLF1, MLF2, MLLT3, MLYCD, MNAT1, MOB1B, MOBP, MOV10, MPDZ, MPP2, MPP3, MRAS, MRC1, MRGBP, MROH2B, MRPL1, MRPL12, MRPL13, MRPL15, MRPL2, MRPS31, MSL3, MTRFR, MTUS1, MXD4, MYDGF, MYH11, MYH9, MYO10, MYO1E, MYO6, MYOM1, MYOM2, NAALAD2, NAB1, NALF1, NAMPT, NANOS3, NASP, NBAS, NBEA, NCK2, NCKAP1, NCS1, NDRG4, NDUFA3, NDUFB6, NDUFC1, NDUFV3, NEB, NECAB2, NEDD4L, NEIL2, NEK1, NEK9, NEXN, NFIA, NFIB, NFKB1, NFKBIA, NFKBIZ, NGDN, NHERF2, NIFK, NIN, NINJ1, NIPA1, NIPBL, NKAPL, NKX6-2, NME1, NMRAL1, NMU, NOC3L, NOL4, NOP56, NPNT, NPRL3, NPTX2, NR2F1, NR2F2, NRCAM, NRIP1, NRIP3, NRXN1, NT5DC1, NT5M, NUCB1, NUDT4, NUP153, NUP42, NUSAP1, NUTF2, OAT, OAZ2, OBI1, OCIAD1, ODAD2, ODF1, OLFML2B, OPTN, OSBPL3, OSER1, P2RY1, P4HA3, PABPC1, PABPC4, PABPC4L, PAFAH1B2, PAFAH1B3, PAK4, PALLD, PALM, PAM, PAOX, PARD3, PATJ, PATZ1, PAXBP1, PAXX, PBK, PBX1, PBX3, PCBD1, PCBP3, PCBP4, PCDH17, PCID2, PCLAF, PCLO, PCM1, PCMTD1, PCNA, PCOLCE, PCSK1N, PDE6B, PDGFB, PDHA1, PDHB, PDIA6, PDIK1L, PDP2, PDZD2, PDZRN3, PEA15, PEBP1, PEG10, PELI2, PEX3, PFKL, PFKM, PFKP, PFN1, PGM2L1, PHC1, PHC2, PHF1, PHF13, PHF2, PHF21A, PHF3, PHF6, PHF8, PHGDH, PIANP, PID1, PIEZO2, PIGK, PIGP, PIGS, PIK3CD, PIK3R1, PIP4K2A, PIP5K1B, PIWIL2, PIWIL4, PKD2, PKM, PLAC1, PLBD2, PLEKHA1, PLEKHO1, PLIN2, PLK1, PLPP5, PLPPR5, PMEPA1, PNMA5, PODXL2, POGLUT1, POLR2E, POLR3H, POLRMT, POP5, POPDC3, POU2F2, PPIC, PPM1J, PPP1R14A, PPP1R1C, PPP1R26, PPP1R36, PPP2R1A, PPP3CA, PPP3R1, PPP6R1, PPT1, PRDM5, PRDM9, PRDX4, PREX2, PRIM1, PRKAA2, PRKAG2, PRKAR1B, PRKAR2B, PRKCA, PRKD1, PROCR, PROM1, PROSER2, PRPH, PRPSAP1, PRPSAP2, PRR5, PRSS38, PRUNE2, PSIP1, PSMB6, PSMF1, PSPH, PTDSS1, PTPA, PTPN14, PTPN2, PTPRJ, PTS, PUM3, PVALB, PYGB, QKI, R3HDM2, RAB11B, RAB31, RAB3IP, RAB4A, RAB6B, RAD17, RAD21, RAD51AP1, RAD9B, RAI14, RALB, RALGPS2, RAMP1, RAPGEF2, RAPGEF5, RASAL2, RASGEF1B, RASGRP1, RASSF3, RBFOX2, RBKS, RBL1, RBM44, RCL1, RDX, REC114, REEP1, REEP5, RELN, RET, REV3L, REX1BD, RFLNB, RGL1, RGMA, RGS10, RGS17, RGS2, RGS22, RHEB, RHOBTB3, RHOC, RIGI, RIMKLB, RIPOR2, RNASEH2A, RNF130, RNF141, RNF146, RNF19A, RNF217, RNF34, RNF44, ROBO1, ROPN1L, RORA, RPA3, RPL39, RPL7L1, RPN2, RPS27L, RPS4Y1, RRM1, RSRC1, RTN3, RUNX1T1, RUNX3, RYK, RYR3, S100A10, SAAL1, SALL3, SALL4, SAR1B, SARAF, SATB1, SAXO4, SBNO1, SCAMP5, SCARB2, SCPEP1, SEC11C, SEC24D, SEC63, SELENOT, SEMA3C, SENP7, SEPHS1, SERINC5, SERPINE2, SERPINF1, SERPING1, SERPINH1, SERPINI1, SESN1, SESN3, SETD2, SETDB2, SF3B3, SFMBT1, SFT2D2, SGCE, SGF29, SGK3, SH3GL2, SH3GLB1, SHC4, SHCBP1, SIAH2, SIL1, SIPA1L3, SIRPA, SIRT5, SKAP2, SKI, SKP2, SLC23A2, SLC25A11, SLC25A13, SLC25A14, SLC25A27, SLC26A11, SLC2A3, SLC35A1, SLC35F2, SLC39A3, SLC44A1, SLC4A1AP, SLC4A4, SLC5A5, SLC67A1, SLC6A12, SLIT2, SLMAP, SLTM, SMAD9, SMAP2, SMARCA1, SMC1B, SMC4, SMIM8, SMOX, SNAP91, SNAPIN, SNCA, SNRPD1, SNX1, SNX6, SOBP, SORBS3, SORCS1, SORL1, SOX17, SOX30, SOX4, SOX8, SPAG17, SPATA13, SPATA4, SPATS2, SPATS2L, SPC24, SPC25, SPCS3, SPDL1, SPESP1, SPINT2, SPO11, SPOCD1, SPRY1, SPRYD7, SPTAN1, SPZ1, SREK1, SRGAP1, SRI, SRPK2, SRSF1, SRSF2, SS18, SSBP2, SSBP3, SSR4, ST13, ST8SIA3, STAG3, STIL, STK25, STK31, STK39, STK40, STMN1, STOM, STPG4, STRA8, STRIP2, STRN4, STX3, STX7, STXBP3, SUCLG2, SULF2, SUPT5H, SURF6, SUSD5, SUV39H2, SVIP, SYCE1, SYCE2, SYCE3, SYCP1, SYCP2, SYCP3, SYNE1, SYNGR3, SYNGR4, SYNJ2BP, SYTL3, TADA3, TAF12, TAF4B, TAF5L, TAF7L, TANC1, TANC2, TAOK3, TAPT1, TARBP1, TBC1D8, TBCA, TBPL1, TCEA1, TCF3, TCF4, TCF7L1, TCF7L2, TCL1A, TCP11, TCTN1, TDRD1, TDRKH, TECR, TERB1, TESC, TET2, TEX101, TEX11, TEX19, TEX9, TFAM, TFB2M, TFDP1, TGFBR3, THAP7, THBS1, THBS2, TIA1, TIAM1, TIGAR, TIMM13, TIMMDC1, TIMP2, TIPIN, TJP1, TK1, TLE2, TLK1, TM2D1, TM7SF2, TMCC3, TMED10, TMEM107, TMEM116, TMEM14A, TMEM14C, TMEM177, TMEM182, TMEM59, TMEM63B, TMEM80, TMX1, TNFRSF21, TNRC6B, TOM1L2, TOMM34, TOP2A, TOP2B, TP53INP1, TP53INP2, TP63, TPBG, TPD52L1, TPRKB, TRAFD1, TRAK1, TRIB2, TRIM13, TRIM27, TRIM71, TRIP13, TRMT112, TSC22D3, TSG101, TSPAN12, TSPAN13, TSPAN14, TSPAN33, TSPYL2, TTBK2, TTC13, TTC39A, TTC39C, TTC5, TTN, TUBA1A, TUBG1, TULP3, TWIST1, TXN, TXNDC17, TXNIP, UACA, UBE2C, UBE2H, UBE2L6, UBE2Q2, UBE2T, UBLCP1, UBTD1, UBXN6, UFL1, UGCG, UHRF1, UNC50, UNK, UPB1, UPP1, UQCR11, UQCRQ, USP12, USP13, USP14, USP24, USP25, USP26, USP31, USP39, USP44, UTF1, UTRN, UVRAG, UXS1, VAMP5, VAT1, VAT1L, VAV2, VAV3, VDAC2, VHL, VIM, VIPR2, VPS35, VRK1, VWF, WDFY3, WDR1, WDR77, WDR83OS, WHRN, WIPF1, WNK1, WNK2, WNT3, WTIP, XAB2, XPOT, YBX2, YBX3, YEATS4, YIPF4, YPEL2, YPEL3, YTHDC2, ZBTB16, ZBTB18, ZBTB38, ZBTB43, ZBTB45, ZC2HC1A, ZC2HC1C, ZC3H3, ZCCHC14, ZDHHC13, ZDHHC23, ZDHHC4, ZFP36L1, ZFYVE16, ZHX3, ZMIZ1, ZMYM2, ZMYND8, ZNF106, ZNF217, ZNF280C, ZNF292, ZNF296, ZNF397, ZNF462, ZNF512, ZNF516, ZNF518A, ZNF521, ZNF593, ZNF704, ZNG1A, ZWINT

Column: 41467_2021_27172_MOESM9_ESM.xlsx-Human_Specific_DEGs_SPG-773_orthologous_human-specific_DEGs
Caption: DEGs of each cell type were independently inspected in human and mouse. Overall, the 8,10**6**  Supplementary Data 6
Genes (772): AATF, ABCC1, ABCF1, ABCG2, ABI1, ABT1, ABTB1, ACADM, ACAP3, ACBD3, ACSL3, ACSL4, ACTB, ACTN1, ACTRT3, ADAM10, ADAM29, ADAMTS12, ADAMTS6, ADAR, ADNP, AFMID, AGAP1, AGBL5, AGMO, AKIRIN1, AKR1B1, AKR1C3, AKT3, ALKAL2, ALKBH2, AMMECR1L, ANAPC11, ANKRD24, ANKRD27, ANKRD28, ANO3, ANXA5, APH1B, APMAP, APOBEC4, APPBP2, AQP7, ARAP2, ARF1, ARID1B, ARMH4, ARPC2, ARRDC5, ASF1A, ATAD1, ATAD3A, ATE1, ATG13, ATG4B, ATP1B3, ATP5F1B, ATP5MF, ATP5MG, ATP5PB, ATP5PO, ATP6V0E1, ATP6V1E2, ATRX, BAG5, BAMBI, BCAR1, BET1L, BFSP1, BLMH, BMERB1, BOP1, BRD1, BRD8, BRI3BP, BRIX1, BRME1, BTBD3, BTF3, BTG3, BTRC, BZW1, C17orf67, C1QTNF4, C1orf52, C2orf42, C6orf62, CAB39L, CACFD1, CALHM6, CAPRIN2, CAST, CBL, CCDC106, CCDC117, CCDC12, CCDC142, CCDC149, CCDC172, CCDC178, CCDC3, CCDC62, CCDC7, CCDC82, CCDC83, CCDC88C, CCL3L3, CCT6A, CDC14B, CDC45, CDH18, CDH7, CDK13, CEBPB, CELF2, CENPU, CEP170B, CERK, CFAP107, CFDP1, CFL1, CGAS, CGREF1, CHD2, CIAO2A, CIAPIN1, CKAP2, CKS2, CLEC11A, CLNS1A, CLSPN, CLTB, CMC2, CNBP, CNPY3, COPRS, COX14, COX5A, COX6A1, COX7A2, COXFA4, CPOX, CRELD1, CRELD2, CRIM1, CRYBG3, CSDE1, CSNK2A2, CSNK2B, CSPP1, CSRNP1, CYB5R2, CYCS, CYP51A1, DAD1, DCTN4, DCTPP1, DDOST, DDX10, DDX21, DDX39A, DEGS2, DEK, DENR, DFFA, DHRS9, DHX29, DIMT1, DLX5, DLX6, DMAC1, DMAC2L, DNAI4, DNAJB6, DNAJC1, DOCK1, DOCK3, DOCK5, DOCK8, DPCD, DPF1, DPH2, DPH7, DPY30, DPYD, DRAM2, DTNB, DUSP10, DUT, DYNLL1, EBNA1BP2, EDEM1, EEF1A1, EEF1B2, EFTUD2, EI24, EIF2AK2, EIF2S1, EIF3C, EIF3I, EIF3K, EIF4A3, EIF4E3, EIF4ENIF1, EIF4G2, ELOC, EML1, EOGT, EPB41, EPB41L1, EPB41L2, ERH, ERO1A, ERRFI1, ESCO1, ESCO2, ESF1, EXOC3L1, EXOG, FAAH, FAM135B, FAM162A, FARSA, FARSB, FAU, FBLN2, FBN1, FBRSL1, FBXO25, FBXO45, FBXW2, FCHSD2, FERMT2, FGFR1, FGFRL1, FKBP2, FLT4, FN1, FNDC11, FOCAD, FTCD, FYTTD1, GALNT2, GARIN1B, GATAD2A, GBP2, GBP5, GFI1, GIT1, GLCE, GLG1, GMPS, GPANK1, GPATCH4, GPC1, GPI, GPM6B, GREM1, GTPBP4, H1-2, H2AC1, H2AC14, H2AZ2, H2BC1, H3-5, H4C3, HACD2, HACD4, HBQ1, HDLBP, HEATR5B, HELLS, HIGD1A, HIPK2, HLTF, HMBS, HMG20A, HMGA1, HMGCL, HMGN1, HNRNPC, HNRNPDL, HNRNPR, HSD17B10, HSP90AA1, HTATSF1, HTR7, IFRD1, IGF2R, IL4R, ILF2, IMPDH2, ING3, INPPL1, IQCE, IRF2BP2, IRX2, ITFG2, ITGB8, ITPRID2, JARID2, KBTBD2, KBTBD8, KCNMB4, KCTD15, KCTD20, KDM5D, KDSR, KEAP1, KIF1C, KLF13, KLHDC10, KLHDC8A, KLHL17, KLHL23, KRAS, KRT78, LAMP1, LARP1, LBR, LDAF1, LECT2, LMAN2, LNX2, LPIN2, LRIG1, LRRC41, LRRTM3, LSM4, LSM7, LSM8, LTBP1, LUZP1, LYPLA1, LYZL4, MACROH2A2, MAFA, MAGEA10, MAGEB1, MAGI3, MAN1C1, MAP2K2, MAPK6, MAPK7, MARCHF10, MARCHF11, MARCHF2, MARCHF6, MARCHF8, MARF1, MARK1, MAST1, MBD4, MBIP, MCM9, MDH2, MDK, ME2, MED12, MED12L, MED4, MED8, MFSD2B, MICOS13, MIER1, MMGT1, MMP15, MND1, MRAP2, MRFAP1, MROH6, MRPL11, MRPL18, MRPL20, MRPL28, MRPL32, MRPL36, MRPL52, MRTFB, MRTO4, MSH2, MTERF3, MTIF3, MTPN, MTSS1, MTX3, MYCBP, MYL12A, MYL6, MYO3A, MYSM1, NAA30, NABP1, NAP1L1, NAP1L4, NARS1, NCOR1, NDUFA11, NDUFA6, NDUFAB1, NDUFB1, NDUFC2, NDUFS4, NEK6, NFE2L1, NFU1, NFYA, NKAIN4, NME3, NMT2, NOB1, NOC4L, NOP10, NOP16, NPAS2, NPC2, NPLOC4, NPM1, NR2F6, NUCLEOLIN, NUDC, NUDT12, NUDT14, NUDT15, NUP93, OCRL, OGA, OGDHL, OLIG1, ORAI1, ORC6, OSGIN2, OSTC, OTUD1, OTUD6A, OTULINL, OXA1L, OXSR1, PACS2, PAG1, PAK1IP1, PALB2, PALM3, PAQR3, PARP10, PARP2, PARP9, PARVB, PCGF6, PCNX2, PDCD11, PDCL3, PDE10A, PDIA3, PEAK1, PELI1, PER1, PFDN5, PGAP6, PGK2, PGR, PHAF1, PHIP, PIGT, PIK3AP1, PIP4P2, PITPNA, PJA1, PKMYT1, PKN1, PLAAT5, PLCH1, PLEKHA7, PLEKHJ1, PLTP, PNLDC1, PNRC1, POGK, POLB, POLD3, POLR2F, POLR2K, POLR3K, PON2, PPA1, PPIA, PPM1A, PPP2R2A, PRAP1, PRDM11, PREX1, PRKACB, PRKAR1A, PRKRIP1, PRKX, PRPF31, PRPF40A, PRXL2C, PSMA2, PSMA4, PSMA5, PSMB2, PSMB4, PSMC4, PSMD1, PSMD11, PSMD14, PTAR1, PTRHD1, PTTG1, QTRT2, RAB1A, RAB7A, RABGGTA, RAD54L2, RALA, RALGPS1, RAN, RANBP9, RASA2, RASEF, RBBP4, RBBP5, RBCK1, RBFA, RBM28, RBM6, RBM8A, RBMS1, RBMX, RBX1, RCBTB1, REEP6, RESF1, RETREG2, RFNG, RFWD3, RFX3, RHOA, RIC8A, RIMKLA, RNF111, RNF135, RNF144B, RNF148, RNF168, RNF187, RNF213, ROCK1, ROMO1, RPA2, RPL10A, RPL11, RPL13, RPL13A, RPL15, RPL18, RPL18A, RPL21, RPL22, RPL23, RPL27A, RPL32, RPL34, RPL36, RPLP0, RPLP2, RPS10, RPS14, RPS15, RPS19, RPS2, RPS26, RPS28, RPS3, RPS6, RPS8, RPSA, RRP1B, RTCA, RWDD1, S100A11, SAMM50, SAP130, SAV1, SAXO1, SCAMP2, SCIN, SCUBE1, SDAD1, SDC2, SDHD, SEC11A, SELENOF, SEPTIN10, SEPTIN11, SERBP1, SERTAD2, SESN2, SF3B2, SF3B6, SFR1, SHANK3, SHOC2, SIX1, SKA3, SLAIN2, SLBP, SLC12A2, SLC15A4, SLC16A1, SLC17A7, SLC22A23, SLC25A22, SLC39A1, SLC40A1, SLC45A4, SLC66A2, SLCO6A1, SLIRP, SLU7, SMAD3, SMARCA5, SMARCD3, SMC3, SNAPC2, SNAPC5, SNN, SNRNP25, SNRNP40, SNRPB, SNRPD2, SNRPD3, SNRPE, SNRPF, SNTG1, SNX18, SNX24, SNX30, SOS1, SPACA7, SPATC1L, SPEN, SPIN1, SPSB1, SRP9, SRR, SRSF3, SRSF7, STAT1, STAT5B, STK32B, STK35, SUB1, SUMO2, SURF2, TAB2, TACC2, TAF11, TAF9, TALDO1, TBC1D22B, TCEANC2, TCP1, TCTN3, TDP2, TENT4A, TENT5A, TES, TEX264, TEX38, TFAP2A, TFCP2L1, TFEC, THOC2, TIAM2, TIMM17A, TIMM8B, TK2, TLE4, TLE5, TLX2, TMEM123, TMEM147, TMEM167A, TMEM242, TMEM258, TMEM260, TMEM97, TMPO, TMTC1, TMTC2, TOP3A, TPR, TPST1, TPT1, TRIAP1, TRIM36, TRIM68, TRMT10B, TRMT6, TRPV2, TRRAP, TRUB1, TSC22D1, TSC22D2, TSEN15, TSPAN3, TSPYL5, TSR1, TTC29, TTYH3, TUBB4B, TXNDC15, TXNL4A, UBA1, UBE2D3, UBE2F, UBE2J2, UBL5, UBR5, UHMK1, URGCP, USF3, USP11, USP19, USP37, USP9Y, VAPA, VBP1, VPS26B, VPS29, VPS35L, VTI1A, WASF1, WASF3, WBP11, WDFY1, WDR76, XKR9, YAP1, YWHAB, YWHAE, ZBTB20, ZBTB33, ZBTB5, ZCCHC17, ZCCHC2, ZCWPW1, ZDHHC14, ZDHHC2, ZDHHC21, ZDHHC8, ZFAND6, ZFPM1, ZFTA, ZMYM4, ZNF148, ZNF236, ZNF280B, ZNF322, ZNF324, ZNF362, ZNF428, ZNF438, ZNF446, ZNF518B, ZNF644, ZNF827, ZNRD2, ZRSR2, ZW10

Column: 41467_2021_27172_MOESM9_ESM.xlsx-SCENIC_Result_SPG-SCENIC_Results
Caption: DEGs of each cell type were independently inspected in human and mouse. Overall, the 8,10**6**  Supplementary Data 6
Genes (59): ARNT, ATF6B, BARHL2, BCL3, BCLAF1, CEBPD, CPEB1, CREB1, E2F2, E2F3, EGR4, EP300, ETV5, FOXC2, FOXO1, FOXO3, HCFC1, HINFP, IRF8, JUN, JUNB, JUND, KDM5B, KLF13, KLF2, LHX6, MAFG, MEF2C, NELFE, NFE2, NFE2L2, NFIC, NFYC, NR1H2, NR2F1, NRF1, POU2F1, RAD21, RELA, REST, RFXAP, SIN3A, SMARCA4, SMARCB1, SOX4, SP3, SP4, SREBF1, STAT1, TFDP1, TP53, TRIM28, UQCRB, VEZF1, XBP1, YY1, ZNF148, ZNF281, ZNF362

Column: 41467_2021_27172_MOESM9_ESM.xlsx-SCENIC_Result_SPG-Unnamed_3
Caption: DEGs of each cell type were independently inspected in human and mouse. Overall, the 8,10**6**  Supplementary Data 6
Genes (61): ABL1, AKR1A1, CREB3L1, CUX1, EGR3, ELF1, ELF2, ETV1, ETV6, EZH2, FOSL2, FOXD1, FOXP1, GLI3, GMEB1, HIVEP3, HSF2, KDM2B, KDM5A, KLF16, MAFA, MLX, MLXIP, MXI1, NCOR1, NFKB1, NR3C1, PAX8, PHF8, PKNOX1, POLR2A, POU3F1, POU6F1, PRDM4, PRDX5, PRRX2, RCOR1, RORA, RXRA, SAP30, SATB1, SIX1, SMARCA5, SMC3, SOX8, SP2, SUZ12, TBX18, TCF7, TCFL5, TFAP2A, TFCP2, TLX2, ZBTB33, ZFY, ZMIZ1, ZNF16, ZNF239, ZNF296, ZNF544, ZNF84
